Gene lists read by software from the paper's tables and supplementary files (Rummagene). Names were converted to human gene symbols, whatever the organism studied; row order is not kept.

Genes (7): TMEM108, PPA2, SHTN1, SERINC5, SERPINA2, SERPINA6, PDE10A
Column: 41598_2024_Article_53727.nxml-Table_1-Gene

Paper: PMC10853188
